Source: Rummagene, which extracts columns of genes from supplementary tables. Genes are given as human symbols even where the study used another organism, and not in the table's order.

Genes (40): ACADS ALDH4A1 ALOX12 ALPK2 ATP2B4 C4BPA CACNG2 CD3E CFD CLEC10A COL9A2 CTXN3 ERLIN1 FBN3 FLT1 FRK GLRA3 GPER1 KASH5 KIAA0513 LTBP1 MED16 MVD NLRP1 NOP9 PHF14 PIDD1 PYY RNASE4 SCAPER SLC38A3 SPINK5 SPTB SRL SS18 TAF1A TNRC18 VEGFA VEPH1 ZYX
Column: 41598_2020_65869_MOESM2_ESM.xlsx-Suppl_Table_S1_-_47_SNPs_ML-HUGO
Caption: (including multiple-testing correction of the log-rank test p-values) are given in the Suppl. Table **S1**  Supplementary Table S1

Genes (41): ACADS ALDH4A1 ALOX12 ALPK2 ATP2B4 C4BPA CACNG2 CD3E CFD CLEC10A COL9A2 CTXN3 ERLIN1 FBN3 FLT1 FRK GLRA3 GPER1 ILF3 KASH5 KIAA0513 LTBP1 MED16 MVD NLRP1 NOP9 PHF14 PIDD1 PYY RNASE4 SCAPER SLC38A3 SPINK5 SPTB SRL SS18 TAF1A TNRC18 VEGFA VEPH1 ZYX
Column: 41598_2020_65869_MOESM2_ESM.xlsx-Suppl_Table_S1_-_47_SNPs_ML-ENSG
Caption: (including multiple-testing correction of the log-rank test p-values) are given in the Suppl. Table **S1**  Supplementary Table S1

Paper: PMC7299973
